Paper: PMC6691000
Gene lists read by software from the paper's tables and supplementary files (Rummagene). Names were converted to human gene symbols, whatever the organism studied; row order is not kept.

Column: 41598_2019_Article_47871.nxml--Unnamed_0
Caption: treated as a continuous variable in a univariate cox model. Under this analysis (Table **4**)  Relationship between MMP expression and overall survival in OSCP valueMMP-1MMP-2MMP-3MMP-7MMP-8MMP-9MMP-10MMP-11MMP-12MMP-13MMP-14MMP-15MMP-16MMP-17MMP-19MMP-20MMP-21MMP-23AMMP-23BMMP-24MMP-25MMP-26
Genes (16): MMP2, MMP24, MMP17, MMP14, MMP10, MMP8, MMP15, MMP16, MMP13, MMP7, MMP20, MMP3, MMP12, OCA2, MMP26, MMP9
